Paper: PMC5873281
Source: Rummagene, which extracts columns of genes from supplementary tables. Genes are given as human symbols even where the study used another organism, and not in the table's order.

Column: PATH-244-460-s008.xlsx-Table_S3_Exome_data-Supplementary_Table_S3_Exome_data
Caption: Table S1. Pathology information and experimental summary of MDL cases Table S2. Summary of chromosomal copy number alterations Table S3. Exome data Table S4. Curated nucleotide variant list Table S5. Validation of alterations by iPlex, and list of iPlex primers Table S6. MDL4 RNASeq data  Click here for additional data file
Genes (820): AARS2, AASDH, ABCA3, ABCB10, ABCB4, ABCB5, ABHD16A, ABLIM1, ABTB3, ACSL5, ACSM1, ACSM2A, ACTB, ADAM9, ADAMTS20, ADAT3, ADGRE1, ADGRF1, ADRA1A, AGAP5, AGBL1, AGBL5, AGXT2, AHNAK, AHNAK2, AK2, AKR1C8, ALPL, AMN, AMOTL1, ANK1, ANKRD11, ANKRD36, ANKRD6, ANO10, AP3B2, AP3D1, APC2, AQP9, ARAP1, ARFGEF3, ARHGAP36, ARHGEF10, ARHGEF16, ARHGEF17, ARHGEF3, ARHGEF33, ARHGEF5, ARIH1, ARMCX5, ARMH3, ARSD, ASB4, ASPG, ASPH, ASTN2, ASXL2, ATRX, AURKAIP1, AUTS2, B4GALT3, BCAR3, BCLAF1, BHLHE22, BICD1, BIRC2, BIRC6, BLOC1S4, BMP6, BRCA2, BRD1, BRD2, BSND, BTK, C1QTNF6, C1orf162, C6orf132, C8orf34, C8orf58, CACNA1D, CACNA1I, CACNB2, CADPS2, CAMSAP2, CAMTA1, CAPN11, CAPN3, CAPZB, CARS2, CASD1, CATSPER3, CATSPERT, CAVIN1, CBFB, CBS, CC2D1B, CC2D2A, CCDC106, CCL5, CCP110, CCT8, CD200, CDC16, CDC73, CDCA2, CDCP2, CDH1, CDH23, CDH9, CDHR5, CDK12, CELSR2, CENPE, CENPH, CEP20, CERS2, CFAP65, CFHR5, CGB7, CHI3L2, CHIT1, CHM, CHRNA7, CHSY3, CHTF18, CIP2A, CKB, CLCN3, CLIC1, CLINT1, CLIP4, CLPX, CLU, CNOT11, COG2, COL15A1, COL25A1, COL6A1, COL9A1, COX4I2, COX5B, CPNE2, CRH, CRISP3, CRTC3, CRYBG2, CSTF2T, CTAGE1, CTC1, CTCFL, CTSH, CTSV, CTSZ, CUBN, CUL4B, CX3CR1, CYBRD1, CYTH1, DDX53, DDX54, DENND4A, DENND5B, DHCR24, DHTKD1, DHX30, DIP2C, DIPK2A, DLC1, DLG3, DMXL1, DNAH10, DNAH11, DNAH17, DNAH3, DNAH5, DNAH9, DNAJA2, DNAJC28, DOCK9, DOK5, DPP10, DPYD, DRC11, DRGX, DSE, DST, DUOXA2, DUS1L, DUXA, DYNC1H1, DYRK1A, E2F4, E4F1, ECHS1, ECPAS, EEA1, EEF1D, EFCAB13, EGR2, EHHADH, EIF2B4, EIF3B, EIF3G, EIF5, ELANE, ELFN1, ENAM, ENGASE, EOLA1, EPG5, EPHA3, EPHA6, EPHB3, EPHB6, EPS15L1, EPS8L1, EPS8L2, ERCC6L2, ERICH3, ERP27, ESPL1, ESR1, EXOC3L1, EZH2, FAM47A, FAM47C, FAM9B, FASN, FBF1, FBXL7, FCGBP, FCRL6, FEM1A, FILIP1, FJX1, FKBP4, FLACC1, FLG, FMN1, FN1, FN3K, FNDC1, FOLH1, FOLR3, FOXO3, FREM3, G3BP2, G6PD, GABRG2, GABRR1, GAD1, GAK, GARIN1A, GBA1, GBF1, GCC1, GCC2, GDPD5, GGA2, GHRL, GHSR, GIGYF1, GIMAP8, GJA8, GJC3, GK5, GLP1R, GLRA2, GLS, GNA14, GNAS, GNL3, GOLGA6B, GPR149, GPR19, GPR42, GPRC5C, GPS2, GREB1L, GRIA4, GTSF1, GUCY1B1, GUCY2C, GYG1, H2AC14, H4C4, HADHB, HAS3, HBS1L, HCN1, HDAC4, HEATR5B, HECTD1, HELZ2, HEMK2, HERC1, HERPUD1, HES5, HHIPL1, HIF3A, HIVEP2, HLTF, HNRNPAB, HPRT1, HRAS, HRC, HSCB, HSD17B1, HSPD1, HTATSF1, HTT, HUWE1, HYCC2, HYDIN, IFT38, IGF2R, IGSF9B, IL13RA2, IL36A, IMPA1, INTS15, INVS, IPO5, IPO7, IQSEC2, IRAK3, IRF7, IRX5, ISY1-RAB43, ITGA2, ITPR3, ITSN1, JADE3, KALRN, KATNIP, KCNA4, KCNE4, KCNK13, KCNK16, KCNS1, KCNV2, KCTD7, KDELR1, KDM4C, KDR, KIAA1210, KIAA1755, KIF1A, KIF26A, KIF2C, KIFC2, KLC4, KLF15, KLHDC1, KLHL18, KLHL38, KLK3, KMT2C, KMT5A, KRT24, KRT26, KRTAP10-6, L1CAM, L3MBTL1, LAMA2, LAMA5, LAMB1, LAMC1, LARGE2, LATS1, LENG9, LIN9, LMOD1, LONP2, LONRF2, LRBA, LRGUK, LRP1B, LRP6, LRRC4B, LRRC66, LRRC8A, LRRD1, LRRFIP1, LRRTM1, LRSAM1, LTA4H, LTN1, LY75-CD302, LYPD3, MACO1, MAD1L1, MADD, MAGEB2, MAP3K2, MAP3K21, MARVELD2, MAST4, MBD5, MBD6, MCF2, MCF2L, MCF2L2, MCM4, MDC1, MED8, MEF2C, MEFV, MEGF6, MIB2, MID2, MIDN, MIGA2, MIIP, MINK1, MLLT6, MMRN2, MOK, MPHOSPH9, MPO, MRC1, MROH8, MRPS15, MSL2, MT-ATP6, MT-CO1, MT-CYB, MT-ND3, MT-ND5, MTCL2, MTFR1L, MTHFD2L, MTNAP1, MUC17, MUC19, MUC3A, MUC5B, MUS81, MUSK, MXRA5, MYBPC2, MYCBP2, MYH11, MYLIP, MYO16, MYO18A, MYO1C, MYO1H, MYO7B, MZF1, NAALADL2, NADK2, NAT10, NBEA, NBEAL2, NCOR1, NDFIP2, NEB, NEDD4L, NEK10, NEK6, NET1, NF1, NFE2L3, NFKBIZ, NHLRC1, NOD1, NOL7, NOP14, NOSTRIN, NOX1, NPHP4, NPNT, NRAP, NSD3, NT5C3B, NT5DC2, NTNG1, NUB1, NWD1, OGDH, OGT, OLFM4, OR10Z1, OR1J4, OR2C1, OR2J2, OR4F21, OR4K1, OR4S2, OR52B2, OR52H1, OR5AN1, OR5F1, OR5M1, OR9K2, OSBP, OSBPL10, OTOG, OTOP2, OXCT1, P3H2, PAK1, PARD3, PARD3B, PARP4, PARP6, PARP8, PATZ1, PAX3, PAXBP1, PBRM1, PBX3, PCDH7, PCDHA13, PCDHA7, PCDHB1, PCLO, PCNT, PCNX2, PCNX3, PCSK9, PCYOX1, PCYT1A, PDCD6, PDE11A, PDE1A, PDE7B, PDLIM5, PER2, PEX16, PGAM5, PGAP1, PHEX, PHKB, PHLDB3, PIGN, PIM2, PITPNB, PITRM1, PLA2G4F, PLCB4, PLCZ1, PLD5, PLEKHG1, PLEKHG2, PLEKHO2, PLRG1, PLXNA2, PNOC, POR, POU4F2, PPP1R10, PPP1R13B, PPP1R3A, PPP3CA, PRDM15, PRDM5, PREX2, PROX1, PRR12, PRSS12, PRSS3, PRUNE2, PSD, PSME4, PSTPIP1, PTGFR, PTPN13, PTPRC, PTPRF, PUM1, PXMP2, PYGM, RAB36, RAD51AP1, RAPH1, RASGRF2, RASGRP3, RBBP9, RBM43, RBM4B, RBSN, RGS12, RGS3, RHPN2, RICTOR, RINL, RLN1, RNF10, RNF128, RNF34, RNF8, RPA2, RPS12, RPTN, RPTOR, RRM2, RSRC1, RTL4, RUSC2, RXFP3, RXRB, RYR1, SACK1B, SART3, SAXO2, SCLT1, SCN1A, SCN7A, SDR16C5, SEC14L3, SEMA3E, SEMA4A, SEMA4D, SEMA4G, SEMA6A, SEPSECS, SETD9, SF3B1, SF3B6, SGCZ, SH2D7, SHB, SIGLEC7, SIN3A, SIPA1L3, SIX4, SKOR1, SLC10A3, SLC22A24, SLC22A5, SLC25A43, SLC25A47, SLC2A13, SLC30A4, SLC37A1, SLC38A8, SLC39A14, SLC39A7, SLC40A1, SLC41A1, SLC44A5, SLC4A2, SLC5A2, SLC6A5, SLFN14, SLITRK5, SLX4, SMAD4, SMARCA5, SMC1A, SMC3, SMG1, SMG7, SNX17, SOAT2, SOWAHC, SPAST, SPECC1L, SPEG, SPG11, SPNS3, SPSB4, SPTBN1, SPTBN5, SRRM2, SS18L2, SSR3, SSRP1, SSX5, STAB1, STEAP3, STIP1, STK31, STK38L, STPG2, STRIP1, STYXL1, SULF1, SULT1C4, SV2A, SWAP70, SYNDIG1, SYNE1, SYT10, SYTL3, SZT2, TAB3, TADA1, TADA2B, TAF1, TAF11, TAF1L, TAF3, TANC1, TAP1, TARBP1, TARM1, TARS2, TAS1R3, TBC1D10C, TBC1D30, TBX22, TBX3, TCEAL1, TDP1, TDRD15, TENM3, TENT5D, TESPA1, TET3, TEX15, THBS4, TIPRL, TJP3, TKTL2, TLN2, TM6SF2, TMC2, TMEM132B, TMEM132C, TMEM161B, TMEM17, TMEM266, TMEM86A, TNN, TNR, TOP1, TOP2B, TP53, TP53BP1, TPO, TPR, TRANK1, TRAPPC1, TRIM37, TRIM48, TRIM71, TROAP, TRPC5, TRPM6, TTC38, TTC7B, TTLL8, TTN, TTYH2, TUBB6, UBAP2L, UBE2E3, UBE2J2, UBXN7, UEVLD, UGT1A9, UGT2B10, ULK1, UNC13B, UNC45A, UNC5A, UNC80, UPF1, UPF3B, USH1C, USH2A, USP32, UTP14A, UTRN, VGLL2, VMA21, VN1R2, VPS13D, VPS35L, VPS37A, VPS41, VPS8, VRK3, VSIR, VWA2, VWA5B1, WAS, WBP4, WDR26, WDR31, WDR35, WDR54, WDR81, WFIKKN1, XBP1, XIRP1, XKR7, XYLT1, ZACN, ZBP1, ZBTB17, ZC3H3, ZC3H4, ZC3H7A, ZFC3H1, ZFHX4, ZFPM1, ZMYM4, ZNF17, ZNF175, ZNF222, ZNF284, ZNF345, ZNF433, ZNF528, ZNF532, ZNF548, ZNF555, ZNF688, ZNF692, ZNF695, ZNF70, ZNF782, ZNF8, ZNF804A, ZNHIT1, ZSWIM4

Column: PATH-244-460-s008.xlsx-Table_S4_Nucleotide_Variants-Supplementary_Table_S4_Curated_nucleotide_variant_list
Genes (146): ABCA3, ANKRD6, ARFGEF3, ARHGEF16, ARIH1, AUTS2, B4GALT3, BIRC2, BSND, C1orf162, C8orf34, CADPS2, CATSPER3, CAVIN1, CCER1, CCP110, CDCP2, CELSR2, CFHR5, CHD5, CHI3L2, CHRNA7, CHSY3, CLU, COG2, CX3CR1, DENND4A, DHCR24, DHX30, DIPK2A, DOK5, DYNC1H1, E4F1, EEA1, EHHADH, EIF2B4, ELANE, EPS8L1, ERP27, EZH2, FBXL7, FCRL6, FEM1A, FLG, FNDC1, GAD1, GCC2, GDPD5, GIMAP8, GJC3, GPR149, GPR19, GYG1, H2AC14, HAS3, HNRNPAB, HSD17B1, HYDIN, INVS, KCNA4, KDM4C, KIF2C, KLC4, KLHL38, KRT24, LAMC1, LENG9, LRRD1, LRRFIP1, LRRTM1, LTN1, MARVELD2, MINK1, MRC1, MTHFD2L, MYH11, MYO16, MYO7B, NAALADL2, NAT10, NEB, NRAP, NT5C3B, OLFM4, OR10Z1, PARP8, PATZ1, PAX3, PCDHA13, PCNX3, PCYT1A, PDE11A, PDLIM5, PEX16, PGAM5, PHKB, PLXNA2, POU4F2, PPP1R10, PUM1, RASGRF2, RASGRP3, RGS3, RNF34, RPTN, SEMA4A, SEMA4G, SH2D7, SLC22A17, SLC22A24, SLC22A5, SLC2A13, SLC6A5, SLFN14, SMARCA5, SMC3, SPEG, STIP1, STYXL1, SULF1, SYNE1, SYT10, TARBP1, TAS1R3, TBC1D10C, TDP1, THBS4, TMEM132C, TNR, TOP2B, TTC38, TTN, TTYH2, UBAP2L, UNC45A, USH1C, USH2A, VPS37A, VSIR, VWA5B1, XKR7, ZBP1, ZFHX4, ZNF345, ZNF532, ZNHIT1

Column: PATH-244-460-s008.xlsx-Table_S4_Nucleotide_Variants-Unnamed_6
Genes (44): ABTB3, ADGRV1, C6orf132, C8orf58, CGB7, CHTF18, CTSV, DEPTOR, DIP2C, DLC1, DNAH12, GRIA4, IGSF9B, LIN9, LINS1, MAST4, MEFV, MT-ATP6, MUC5B, NADK2, NEK10, NFKBIZ, NPHP4, NWD1, OR2C1, PCSK9, PFKP, PLEKHG2, PPP1R13B, PREX2, RHPN2, RPTOR, SLC40A1, SOAT2, TESPA1, TP53BP1, TUBB6, UNC5A, UTRN, VPS41, WDR26, ZC3H4, ZFPM1, ZNF433

Column: PATH-244-460-s008.xlsx-Table_S4_Nucleotide_Variants-Unnamed_12
Genes (380): AASDH, ABCB10, ABCB4, ABHD16A, ACSL5, ACSM1, ACSM2A, ACTB, ADAM9, ADAT3, ADGRE1, ADGRF1, AHNAK, AKR1C8, AMN, ANK1, ANKRD36, ANO10, APC2, AQP9, ARHGEF10, ARHGEF16, ARHGEF17, ARHGEF3, ARHGEF5, ARMCX5, ARMH3, ARSD, ASB4, ASPH, ASTN2, ASXL2, AURKAIP1, BCAR3, BICD1, BIRC6, BLOC1S4, BMP6, BRD2, BTK, CAMTA1, CARS2, CASD1, CBS, CC2D2A, CCDC106, CCL5, CCT8, CD200, CDCA2, CDH9, CDHR5, CDK12, CEP20, CERS2, CFAP65, CHIT1, CIP2A, CLIC1, CLPX, COL6A1, COL9A1, COX4I2, COX5B, CPNE2, CRH, CRISP3, CRYBG2, CSTF2T, CTAGE1, CTC1, CTCFL, CTSH, CTSZ, CUBN, CUL4B, DENND5B, DHTKD1, DNAH17, DNAH5, DNAH9, DOCK9, DRC11, DRGX, DSE, DST, DUS1L, DUXA, DYNC1H1, E2F4, ECPAS, EFCAB13, EIF3B, EIF5, ENGASE, EOLA1, EPG5, EPHA3, EPHB3, EPS15L1, ERCC6L2, ERICH3, EXOC3L1, FAM47C, FAM9B, FBF1, FILIP1, FKBP4, FLACC1, FMN1, FN1, FN3K, FOLH1, FOXQ1, FREM1, FREM3, G3BP2, G6PD, GABRR1, GAK, GARIN1A, GBF1, GCC1, GGA2, GHSR, GIGYF1, GJA8, GJC3, GLP1R, GLS, GNL3, GOLGA6B, GPR42, GPRC5C, GREB1L, GUCY2C, H4C4, HEATR5B, HECTD1, HES5, HIF3A, HIVEP2, HLTF, HRC, HSCB, HSPD1, HTT, HUWE1, HYCC2, IFT38, IGF2R, IL13RA2, IL36A, IMPA1, IPO5, IPO7, IQSEC2, IRAK3, IRF7, ITPR3, ITSN1, JADE3, KALRN, KCNE4, KCNK13, KCNS1, KDELR1, KDR, KIAA1210, KIF1A, KIFC2, KLF15, KLHDC1, KLHL18, KMT5A, L1CAM, L3MBTL1, LAMA2, LARGE2, LONP2, LRBA, LRGUK, LRP1B, LRRC8A, LRSAM1, LTA4H, LY75-CD302, LYPD3, MACO1, MADD, MBD6, MED8, MEF2C, MIGA2, MIIP, MMRN2, MPO, MRPS15, MTCL2, MTFR1L, MTNAP1, MUC17, MUC19, MUC3A, MUS81, MUSK, MXRA5, MYBPC2, MYLIP, MYO18A, MYO7B, MZF1, NBEA, NBEAL2, NDFIP2, NET1, NF1, NFE2L3, NHLRC1, NOD1, NOL7, NPNT, NSD3, NTNG1, OGDH, OR1J4, OR4F21, OR4S2, OR52H1, OR5M1, OSBP, OTOG, P3H2, PAK1, PARD3, PARP6, PAXBP1, PBX3, PCDH7, PCDHB1, PCLO, PCNX2, PCYOX1, PDE7B, PER2, PHLDB3, PIM2, PITPNB, PITRM1, PLA2G4F, PLCB4, PLEKHG1, PLEKHO2, PNOC, POR, PPP1R3A, PPP3CA, PRDM15, PRDM5, PROX1, PRSS12, PRUNE2, PSD, PSTPIP1, PTGFR, PTPRC, PXMP2, PYGM, RAB36, RAD51AP1, RAPH1, RASGRP3, RBBP9, RBM43, RBM4B, RBSN, RINL, RLN1, RNF128, RNF8, RPS12, RRM2, RSRC1, RTL4, RUSC2, RXFP3, SART3, SCLT1, SCN7A, SDR16C5, SEC14L3, SEMA3E, SEMA4D, SEMA6A, SEPSECS, SF3B6, SHB, SIN3A, SIPA1L3, SLC25A47, SLC30A4, SLITRK5, SLX4, SMG7, SNX17, SOWAHC, SPAST, SPECC1L, SPG11, SPSB4, SPTBN5, SRRM2, SS18L2, SSX5, STAB1, STK38L, SULT1C4, SV2A, SYNDIG1, SYNE1, SYTL3, SZT2, TADA1, TADA2B, TAF1L, TAF3, TBC1D30, TDRD15, TENM3, TET3, TEX15, TJP3, TLN2, TM6SF2, TMC2, TMEM132C, TMEM17, TMEM86A, TNN, TOP1, TPR, TRANK1, TRAPPC1, TRIM37, TROAP, TTLL8, UBE2E3, UBE2J2, UBXN7, UEVLD, UGT2B10, ULK1, UPF1, UPF3B, USH2A, VPS13D, VPS35L, VPS8, VWA2, WBP4, WDR31, WDR35, WDR54, WDR81, WFIKKN1, XIRP1, ZACN, ZBTB17, ZFC3H1, ZMYM4, ZNF17, ZNF175, ZNF222, ZNF284, ZNF528, ZNF548, ZNF688, ZNF695, ZNF70, ZNF8

Column: PATH-244-460-s008.xlsx-Table_S4_Nucleotide_Variants-Unnamed_19
Genes (39): CC2D1B, CYTH1, DNAJC28, DUOXA2, EEF1D, EPHA6, ESPL1, FGFRL1, FOLR3, GHRL, GTSF1, HECTD1, HELZ2, ISY1-RAB43, LATS1, MAD1L1, MAP3K2, MAP3K21, MEGF6, MOK, MUC19, MYCBP2, NEK6, OR5F1, OTOP2, PCDHA7, PCDHB8, PGAP1, PRSS3, RGS12, RICTOR, SLC44A5, TEX15, TPH2, TRIM48, TTC7B, TTN, UNC13B, VN1R2

Column: PATH-244-460-s008.xlsx-Table_S5_iPlex_validation-Unnamed_1
Genes (7): HRAS, NF1, PBX3, PPP1R13B, RICTOR, STK31, TP53BP1

Column: PATH-244-460-s008.xlsx-Table_S5_iPlex_validation-Supplementary_Table_S5B_iPlex_primers
Genes (8): HRAS, NF1, PBX3, PIK3CA, PPP1R13B, RICTOR, STK31, TP53BP1

Column: PATH-244-460-s008.xlsx-Table_S6_RNASeq-Supplementary_Table_S6_MDL4_RNASeq_data
Genes (176): ABCA3, ALPL, ANKRD6, ARFGEF3, ARHGAP36, ARHGEF16, ARIH1, AUTS2, B4GALT3, BIRC2, BRD1, BSND, C1orf162, C8orf34, CADPS2, CATSPER3, CAVIN1, CCER1, CCP110, CDCP2, CELSR2, CFHR5, CHD5, CHI3L2, CHRNA7, CHSY3, CLU, CNOT11, COG2, CX3CR1, DENND4A, DHCR24, DHX30, DIPK2A, DMXL1, DOK5, DYNC1H1, E4F1, EEA1, EGR2, EHHADH, EIF2B4, EIF3G, ELANE, EPS8L1, ERP27, ESR1, EZH2, FAM47A, FBXL7, FCRL6, FEM1A, FLG, FNDC1, GAD1, GCC2, GDPD5, GIMAP8, GJC3, GPR149, GPR19, GYG1, H2AC14, HAS3, HNRNPAB, HRAS, HSD17B1, HYDIN, INVS, IQSEC2, KCNA4, KCNV2, KDM4C, KIF2C, KLC4, KLHL38, KLK3, KRT24, LAMC1, LENG9, LONRF2, LRRD1, LRRFIP1, LRRTM1, LTN1, MAGEB2, MARVELD2, MBD5, MDC1, MINK1, MRC1, MTHFD2L, MYH11, MYO16, MYO7B, NAALADL2, NAT10, NEB, NRAP, NT5C3B, NUB1, OLFM4, OR10Z1, PARP8, PATZ1, PAX3, PBRM1, PCDHA13, PCNX3, PCYT1A, PDE11A, PDLIM5, PEX16, PGAM5, PHKB, PLXNA2, POU4F2, PPP1R10, PTPN13, PUM1, RASGRF2, RASGRP3, RGS3, RNF34, RPTN, SEMA4A, SEMA4G, SETD9, SF3B1, SH2D7, SLC10A3, SLC22A17, SLC22A24, SLC22A5, SLC2A13, SLC6A5, SLFN14, SMARCA5, SMC3, SPEG, SPNS3, STIP1, STRIP1, STYXL1, SULF1, SYNE1, SYT10, TAF1, TARBP1, TAS1R3, TBC1D10C, TBX3, TDP1, TENT5D, THBS4, TMEM132C, TNR, TOP2B, TP53, TTC38, TTN, TTYH2, UBAP2L, UNC45A, USH1C, USH2A, USP32, VPS37A, VSIR, VWA5B1, XKR7, ZBP1, ZFHX4, ZNF345, ZNF532, ZNHIT1
